Gene lists read by software from the paper's tables and supplementary files (Rummagene). Names were converted to human gene symbols, whatever the organism studied; row order is not kept.

Genes (767): GBP3 NEFL CYRIA NCR2 SORL1 CD180 FASLG MMD CALD1 CTBS TRAF1 FCGR1A SLC6A4 CXCR1 RPS9 IL26 NUCB2 CLEC10A FCGR2B UPK3A HLA-E NCOA4 S100A8 MRC1 RPS24 BRIP1 RBMS3 CCR2 DRC2 CSF2 CDKN3 GEMIN6 ALDH9A1 NRP1 S100A12 CD3E CD14 CRTC3 PHLDA1 IFI16 RRAGD TNFRSF6B TRAF3IP2 CCL1 RNF128 IL17RC CCL4 GPR183 RRP12 CLEC7A CD37 NCR1 CAPZA1 DCAF12 ABAT ZCRB1 GATA3 DHFR RDX CNPY3 SLC15A3 CTPS1 ITGB2 P2RY14 CD22 FUT4 ABHD3 ENPP1 SPCS3 AHCYL2 DLC1 COL23A1 LAMP2 DUSP2 AMPD2 ST8SIA4 BTN3A2 CD72 PQBP1 KLRF1 IDH3A BST1 MPL HLA-DMB CD151 UQCRB CLEC1A IL17RE NCAM1 DEPDC5 CDK5R1 GDE1 FGF7 FUCA1 ELMO2 C1QB MFAP3L TREM1 KIR2DS1 PDGFRL LRRC32 PLAU FRMD4A CA2 C2CD4A TNFRSF10C ARHGAP10 EMP1 ITGA4 FCRLA ACTG1 B3GALT2 ACTR3 VNN1 LIME1 TOX4 ADCY9 BBS12 GZMA RNF125 EGR3 METRNL NFKBIA DAPP1 CSF1 FLT3LG LGMN CD38 CLTB GPR27 IL17RA KIR2DL2 FBXO30 P2RX5 S100A9 ABCD1 LTK CSRP2 KIR2DS5 TLR9 BMI1 FABP1 CD109 MICAL3 PNOC IKZF1 GPR137B CCNA1 USP9Y STAB1 SP100 EMP3 RTKN2 CBX6 NAA16 PLA2G4A ATP5MG MGAM ZAP70 SAV1 TAL1 PTGES2 DUSP6 CAPG RAET1E GASK1B UBA52 B3GALNT1 IL17F RAB1A HSPA6 CFHR3 FCER1A KLRC1 CETN3 FGF2 MBP KIR3DL1 TNFSF14 LAMP3 LAIR2 ABCB1 GZMK ATP10D KDM4C FSTL1 SIGLEC6 SMCO4 CMA1 IGFBP5 ENG DAB2 ADA2 SOX5 CHST15 P2RY10 LILRA5 REPS1 CDK5 ATP5F1A CDC5L TREM2 DOC2B BIRC3 KANK2 ATIC RETREG1 SLA BACH2 SH2D6 ADAMTS3 ULBP1 CD48 CD47 GMPR PTGER2 HAPLN3 ENC1 TBX21 DYRK2 F12 DAPK2 ILDR1 IL10RB RHOA CD63 ADGRE3 MAPK7 CCNB1 TMPRSS3 CLEC5A SKAP1 CCL18 TRAT1 F13A1 CSTA CARD8 FUT5 CPA3 TNFRSF1A CDC25C GM2A CSF2RA TPK1 BASP1 FCRL6 FCER1G HSPA4 DAZAP2 IL34 CCR9 MAK FCRL5 LAMC1 RCSD1 CD33 SFXN3 ASGR2 HNMT LRP1 MMP12 PARVG STX4 CCDC88A MNDA APOL3 F11R BZW2 FERMT3 CD79B ITGA9 CCL23 FCRL2 FURIN MINPP1 ASGR1 IL18BP AHNAK IL12A FCGR3A IFT80 RETNLB NPL RYR1 PORCN CMKLR1 CD160 C1orf54 BLK ICAM2 KLF5 BIRC5 CD86 LGALS1 EVI5 AXL ITGAL CCL14 CAMTA1 TFEC C3AR1 ICAM3 EIF3M TRIB2 PROK2 MYL6B EIF4A1 CLEC4C ALOX15 CR2 CD68 CDHR1 COL4A1 CREB5 KIR2DS2 ADAM28 ESCO2 HDAC9 PTGDR2 GPX1 ITGA2B RNASE2 FCGR3B CD300LF FCN1 ETS1 DNAJC12 CCR5 CYTH1 ENTPD5 CPM FGF18 GATM OSBPL1A TNFAIP2 TMBIM6 WIPF1 PSMC4 FYN C5orf15 DAXX TNFRSF17 ARHGAP15 IL1RN CD70 MLST8 SDCBP LRRC42 SIGLEC10 BCL2L1 GFPT2 DYNLL1 ITGB4 LTC4S GPR65 DBNL SIGLEC7 B3GAT1 CD302 CNR1 CDA CFLAR PDCD1 VIM PSAT1 RAE1 FPR2 DDX17 RNF141 AQP9 SYNM PRSS23 AIF1 TXNIP BCL6 BCL2 GLIPR1 CNPY4 GRIN1 XPO6 APOBEC3A TNIP2 CD200 GSTA4 FCRL4 PSAP ITGAM ALDH3A2 KIR3DL2 SLC25A37 CD6 SIRPG DGKH SCG2 OGT DPYD ALCAM KIR2DS4 SPIB CXCL1 PNPLA6 EXOC6 HUNK AICDA ASB2 GLUD1 PDE4B SIGLEC8 KIR2DL3 ZCCHC2 MC5R CD40 NR4A3 HS2ST1 INPP5F GREM2 MARCKSL1 ZEB2 AKR7A3 CCL3L3 FCGR2A NCF1 KNTC1 LCK ACTN4 HLA-DPA1 LILRB5 RUBCN CSTB HOXA1 MS4A1 AKNA GPSM3 TREML1 HLA-DOB PTGIR ITK COX7A2L ADAMTS12 TSLP CD27 BTNL8 CCL21 IL21R FADD BTN2A2 NTRK1 CD300E STAP1 GZMM CD2 IGSF6 IL17C LMNB1 TIMM13 HEY1 KRT80 XRCC6 PGGHG CRYBB1 TAGAP HLA-DQA1 MOCOS AIM2 AMT ALDH1A2 CRTC2 MICA SLC35B3 HSD11B1 CLEC9A YBX2 LSP1 LONRF3 ATM EXOSC9 ADAM12 MS4A6A DOCK9 FTL GAB3 C2CD4B IL2RB CHRM3 MS4A2 ARL1 IARS1 CD19 KRT86 MARCO DAB1 NRP2 IRF1 COL5A3 FCGR2C PDPN CD207 PIK3IP1 CXCR6 FKBP4 C5AR2 ADGRE1 CSE1L PLEK GUSB WNT5B GABARAP ABCA1 MPZL1 HIGD1A CEACAM8 AKT3 FOXP3 FST HELLS CLIC3 KIF11 OFD1 HIVEP2 CEBPA GNLY CD7 FCRL3 LCORL CDH3 LIPA GIPR SLC7A7 SIT1 CD84 PILRA STEAP4 RPS7 ITIH2 SLAMF9 IL17A CYLD MDH1 FOSB IL4R CRTAM VCAM1 CD1D CDH2 CSNK2A2 DLEU7 GPR18 ADAM8 SLC18A2 SPP1 CD55 CCT6B HDGFL2 AHCYL1 EZH2 CXCR4 CEACAM3 INKA2 KLHL7 SIGLEC9 DPP4 FOSL1 UBD HDC TYRO3 FFAR2 CSF3R CD8A NOL11 ATP6V1A PHRF1 FES PDCD1LG2 SAMSN1 THBD RNASE3 CTSG MYC KLRG1 GNG7 CD83 S100A4 SIGLEC5 CCR7 PELO STAC HAVCR1 SRA1 CASQ1 SIK1 RPL37A ELMOD3 PTRH2 SELE SERTAD2 CHST12 TIGIT CYP27A1 MSRB1 GNAI1 FPR1 GPRC5C THUMPD2 HLA-DPB1 PKM SH3KBP1 RUNX2 FZD2 CCL26 HSPB6 CREB3L4 CD4 MAGED1 HTR2B NME8 STAT5A DUSP14 CYP27B1 CCL13 KRT23 CSF1R NDUFB9 CCL5 GLS2 TRADD RARA NKG7 EXO1 PRDX1 LDB3 DLL4 NUF2 RAB27B CTSZ CD209 DAPK1 SIGLEC14 SNURF TIPIN TLR8 IL3RA SETD7 BST2 L1CAM CASP3 CD3D NIBAN3 ATP6V1B2 SIGLEC1 METTL21A CASP5 ARHGAP25 IL23A GPR25 CNR2 ERBB3 CD300LB IL5RA MAN1B1 HAL PRC1 ISM2 FN1 MICB TOGARAM2 CREB1 BCL11B ACP5 ANK1 CD69 GSS C1QC VNN2 DDX55 COL4A4 MMP15 CTSS CD101 KLHL21 PDIA4 HRH1 SMAD4 FCAR CD36 TNFRSF11A CLEC4A CLIC2 SELP ACAP1 CLEC17A TREML4 FCRL1 GATA2 NOS2 IGF2 IVNS1ABP IGF1 HK3 CDC7 TCL1A SELL PTGS1 KIR2DL1 HLA-DQA2 CCL20 CD52 MMP25 HS3ST1 RGS1 IL32 ACADM CLCN5 CAVIN2 IRAG2 PDCD6 ABTB1 FABP5 RGS16 CFL1 GPT2 CD3G EIF1 RAB38 AQP3 TMED2 ANXA5 NFATC2IP CD96 CD59 CENPF SIRPA CCNA2 TEX264 STAT5B UPP1 ATP5F1B UBASH3A ST3GAL6 CXCR2 HVCN1 CFP PDE6C C1orf162 CYBB LST1 C1GALT1C1 DACH1 FRAT2 SEC14L1 PTGS2 ITGB1 CD53 KIRREL3 NOTCH3 CCL3L1 CTSD ADRM1 IFITM2 TACSTD2 GRB2 DARS1 PKD2L2 RALB ANKRD22 AHSA1 FZR1 GZMH
Column: Table1.XLSX-Sheet1-Table_S6_List_of_Pancancer_immune_metagenes
Caption: Click here for additional data file

Paper: PMC9158472
